Paper: PMC7655836
Source: Rummagene, which extracts columns of genes from supplementary tables. Genes are given as human symbols even where the study used another organism, and not in the table's order.

Column: 41598_2020_Article_76480.nxml--Gene
Caption: The PCR reaction system and conditions were carried out in accordance with our previous study**1**  Sequences of the primers and probes used in this studyAPOMReverse primerProbeVDRNFE2L3MMP-10GAPDH
Genes (5): APOM GAPDH MMP10 NFE2L3 VDR
